Gene lists read by software from the paper's tables and supplementary files (Rummagene). Names were converted to human gene symbols, whatever the organism studied; row order is not kept.

Genes (894): GHR, BAD, RAF1, ASIP, MMP14, ABCB7, POLR1B, LYG1, DPM1, APOE, WAPL, SUB1, STIMATE, ZNF724, ONECUT1, KCND3, COX6B1, DTL, GIT1, NLRP2B, CPEB2, PSMA2, FIG4, ABCC2, CHMP5, IL4, PIK3R1, PSMB7, CPT1B, PSMA6, CECR2, SEC63, AIMP2, ACTL6A, LIN7A, RSPO2, KLHL18, AGO2, RBM20, SPHK1, EIF2AK1, PGLYRP2, WNT10B, ATP1B3, AKAP4, CDH12, BID, DDTL, SYNGAP1, LCE1D, NDST1, HRH2, OGFOD3, AKR1C3, MSH2, NTS, ALDH1L1, PLCG2, SYK, CCL11, FGF13, MAGEA3, ARHGEF39, NODAL, ACAD9, MAP4K2, IL17RC, OTOF, PSMD7, SBSPON, KCNE1, NRCAM, CNIH3, BASP1, RPL24, SHANK3, NRDC, RHOT2, PPAT, ARFGEF2, PINK1, ASB13, NCOA1, HRG, BAIAP2L2, RREB1, PLXND1, NCKAP1L, CACNA1H, MYO1C, KYNU, BIRC5, WIPF2, GGA3, ICAM1, WFS1, RASA4, SPG11, AKR1C1, HIF1A, CUL5, UCP3, ETNPPL, NPAS4, ARHGAP12, SCNN1G, ULK4, CX3CL1, ACHE, HOXB7, SNX24, CCNB1, ME2, PSMA5, SPOCK2, NR5A2, SERPINI1, SERPINA10, CTSS, EZH2, TWF2, VDAC1, PPBP, DMAC2L, ABCA2, ABAT, RUFY3, RPL17, SYT4, PGM5, ANG, JAK3, MAP3K20, CHMP4B, PKD1, P4HB, MEN1, RANBP3, UBE2Z, TCP10L, SPOCK3, HPS6, ZDHHC18, ITIH2, PRPF19, DDX3X, CTRB1, G6PD, PPP1R9A, MIER1, MAP2K4, HAUS3, CCL14, DEGS1, DDX4, BCR, OR1M1, ADGRL3, EDN1, EVA1A, PDHA1, NPBWR1, C1S, OBSL1, KLHL21, BMPR1A, ANAPC10, ANXA13, SLC25A12, SLC9A8, LY96, PSME3, PCSK1N, HSD11B1, SF3B3, ISLR2, IFNA5, CDHR2, TNFSF8, NDUFB8, PKDCC, AKT1, PDGFA, IDH1, PSMF1, CTH, ANAPC5, CACNG3, RNPS1, NPM1, PLXNA1, EAPP, IDE, RP1L1, TMEM39B, HBB, ABCA5, CLTC, MCM7, ERCC2, TRMT2A, MOCOS, NOD1, SLC3A1, PBX1, CIB2, ALX1, HOXA5, ZAP70, SCN1B, PTBP3, TGFB2, SLCO3A1, NARF, TOR1AIP1, MECP2, HSPA8, NSMAF, IRF1, ENPP1, PLA2G1B, ANXA5, ALDH3A2, MUC21, MRPL30, OR6F1, RRAS, ARHGEF2, SHC1, STMN1, VAMP3, CHAF1A, CENPA, CASQ1, MAPT, SSTR2, ADAR, OR2T11, CTF1, RGS14, C2CD4A, BMPR2, CD3D, CDC25B, ESAM, S100A14, H2AC15, OLIG2, CXCR2, NDUFA3, GCHFR, PAFAH1B1, GPD1L, SNX9, PLEKHG5, CCL2, APOL3, LTF, PSMB2, GGT1, UQCRHL, VAV3, OR51A2, KRTAP21-2, SLC9C1, RAD51, BTK, FLCN, TSC1, LRP5, CERT1, MEIS1, KCNJ9, ABL2, CDY1B, TGFB3, GNB3, SLIT1, ADAMTS2, BORCS8-MEF2B, NMUR2, TRPC4, DGKI, WNK2, ATP6V0A2, RPL23A, IL1B, P2RX7, H3C6, DYNC1I1, CENPC, KIF24, ADAM9, KAT5, PHOX2B, SSTR3, HYAL2, LVRN, MAP2K6, FSTL4, TAF1L, CPEB3, CALCR, DUSP26, ARRB1, SOX9, SUZ12, NEGR1, CLIC6, CUL4A, TIAM1, SFRP2, FBXL2, TYSND1, PLXNA2, TMEM59, STAG2, SNAI1, BMI1, HTT, AQP2, TAC3, INTS9, CDKN2D, NFASC, MAPK8, CRY2, CTNNBL1, ZBTB7A, POTEE, DAB2IP, SCN3A, ESRRG, CYP7A1, AADAT, TACR3, OR51E2, NSUN2, IQGAP1, MSX2, ITGA8, KCNK1, NRGN, NDUFAF1, CSF2RB, SRD5A1, DCTN5, CRLF3, COX6A2, SMAD4, FBXW11, PSMB8, SREBF1, LARGE1, IFNG, KCNIP2, POLR2F, DYNC1H1, LRRC7, SNRPB2, OSBPL8, IFI16, CCR9, CAV1, CDK16, PRKCD, H4C15, APC, BRCA1, ADRA2C, ERBB2, TAB1, UBQLN2, PLK3, ECE1, PRKCZ, VPS50, EIF3F, MICOS13, PKD1L1, MT3, ERBIN, MLIP, MYL7, HMOX1, SDC4, NELFA, USP47, CKAP5, NDUFS5, JAK2, PARP1, GRB10, MYRF, LARGE2, ANXA1, FADD, ADRA2A, BCL2L2, RPL3L, SH3GL1, PAXIP1, OR56B1, SIK1, HERC2, RPS2, FSCN1, NECTIN2, SOCS3, ARMS2, MID1IP1, CD40LG, SLC38A8, GAMT, MST1, SCN2A, HMGCS2, CHKB, UBE3A, TRPV5, PKN3, KLHL3, SLC6A15, RAD50, RND2, SPRY2, DDB1, SATB1, TMEM231, KLRG1, SMARCAL1, PFKP, KISS1R, KLHL2, SLC11A1, IL12B, NUDC, GABRA4, DBH, AP3D1, MMP13, CCT4, TGFB1, GABPA, SLC6A18, PDXP, TOP2A, ATP8A2, MRPL39, GIPC1, NUBP1, TRIM32, SIRT1, DIS3, S1PR1, TCF12, ANK1, OXTR, PEX5, RRM2, HEATR1, CTSO, C2CD3, DDAH1, LGALS9, MYO10, RC3H1, CAPN2, PARK7, DHX30, PMS2, HSD17B4, CCNA2, ACKR3, RNF34, SOX4, NRP1, INSL3, TADA2B, TNFRSF25, CSNK1E, BLVRA, CACNA2D2, CLCN7, H4C6, GABBR1, ZNF286A, PLEKHG2, CEP192, ARPC5, NELFE, TNR, CXCR5, TMC2, PSMB4, THBS1, TBXT, KLHL20, ALAS2, FGG, PPARA, ACTA2, MAGI2, PSMC6, ANKRD13B, USP33, MTM1, PML, PTN, RHOA, ADORA2A, SMC1B, CYP4F2, PHPT1, BAIAP2, DUOX2, DPYSL2, CD4, ANKIB1, SFRP1, CEP57, GALR2, MUC17, RSL24D1, CTCF, ATXN2, VAMP8, CALB1, DNAJC6, CACNA1C, RGS17, TLR2, TSPY1, IHH, NPY2R, CCL22, NUS1, MMP8, STAT5B, RPL23, GLI2, EIF4G1, PHF8, TRMT1, PSMB3, MRPL18, RHAG, MAPK10, TLR4, BANK1, KCNA5, CCL3L1, CLRN1, NFATC2, CLEC9A, FGA, AMOT, GTF2H3, TFPI2, PLPP4, CARD8, JPH3, TRIM15, MRPS26, H3C3, INSR, SLC9B2, MET, CCL3, SLU7, WT1, SCN5A, CPXM2, GSPT1, DSC2, TECR, CHMP2A, BACE1, COL28A1, EDN3, PHACTR1, NNT, GSDME, TRIM22, PCSK1, YARS1, GPC6, MESP1, JUND, FOXE3, GPI, MAP2K5, FUNDC2, NTF4, KIF18B, DZIP3, ANXA6, SLC22A9, EIF3M, EFR3B, PDGFRA, PHKG2, BCL11B, LEF1, EDNRB, TFAP2B, MYH10, GLIS2, TRADD, ACO1, RAPGEF3, MAD1L1, TGFBI, KCNV2, AGAP5, STOX1, PSME2, PGA3, PLN, SRC, BMP5, ABCC1, CAMP, P2RX1, CD86, RPS7, SGO1, CCDC39, DNAJC3, BCAR3, PRMT1, LIPC, TNFSF18, EPB41L3, ACKR1, DRD4, CTNND1, CHMP7, TARDBP, ASCL1, DNAAF1, ATP5F1A, H1-7, TRPC1, TNPO3, ULK1, HLA-DOB, TP63, SPTA1, ADIPOQ, LMTK3, MICA, TNKS, TCF3, NR4A3, MGAT5B, NDUFS6, SULF2, CYP2A6, UCN, TMOD3, NR1D1, RNF44, FANCC, ALG5, RPS14, RFFL, CCBE1, AGER, KIF14, MTR, INHBE, SKA3, UGGT1, APBA1, MLXIPL, DGKE, ATF2, ARSF, RPS3, NCAPG2, KRT5, GLMP, TERT, CALM2, LRP6, MEF2D, AGXT2, ABL1, VTCN1, PTPN1, ADCYAP1, PLXNB1, SNX16, MYRIP, MYH6, GALNTL5, CCR7, APLF, PLK1, SLC4A9, ASH2L, NDUFV1, KRAS, PIK3R6, SLC51B, XKR8, IGLL1, CD209, DZIP1L, E2F7, CTSK, GNAS, HMX1, NSMCE2, HARBI1, MBIP, CLPX, CORIN, CDC26, SUN1, MOS, PPY, BBS10, TOMM70, GEMIN8, INPP5K, HLA-DRA, COL9A1, ERCC8, TRPM2, XBP1, GLRA1, HFE, BAG4, ABHD2, CIRSR, ZC3H12A, CRLS1, CDHR1, COBLL1, PPP3R1, GJA1, RDH8, ARFIP1, BCL10, GNRH1, KCNG3, MPPE1, BLOC1S1, GAS6, SEMA5A, MRPS31, SRSF7, PI4KA, NEURL3, HABP4, KCNE2, FES, EGFR, VAMP2, ADORA2B, B3GAT1, PF4, AGPAT4, CYBA, ACTN2, SMPD4, PXN, GSK3A, RAB26, TCAF2, LPAR1, HCLS1, TRPS1, HMX2, OR52K2, TIMP3, CALML6, CCN1, DUSP16, USP31, HAUS5, PRKD2, CNOT8, ACSS3, SEMA3F, ASPM, VCP, EPHA5, USH2A, TMEM184A, TDRD1, SCN9A, ITGB1BP1, RAB30, HGS, CHST10, SPEM1, GOLGA2, NTN4, FLRT3, CTSC, MRPS15, KIF4B, ATP2B2, EIF2S1, PKD2L1, HAS1, MRPL48, PELO, SRP14, FOXQ1, CAMK2G, CERS1, KLF5, CPLX2, ITGA6, GRB2, POSTN, KRT84, DEFB103B, NDUFB6, LIN28A, STRA8, ISL1, H1-10, IL23A, PSMD10, WDR97, CCNA1, RAC1, MTOR, HLA-B, RASGRP1, OGT, TRPV6, MAPK14, LRRK2, RDX, LTA, DOCK2, PRSS2, KIF7, KIF18A, CAD, RGS19, HBS1L, HDAC1, CLIC5, DNPH1, POU5F1, TMCO6, SEMA3G, HNRNPA2B1, H3C2, CST8, NFKBIA, EIF2AK2, GTPBP4, ALPK1, DPY19L2, INTS13, ECM2, PTEN, CRB3, GDPD5, S100A9, PDE4B, ATP11B, F3, MAPKAPK5, CLCN4, KDM6A, NBL1, WNT3A, PREX1, PIDD1, DICER1, S1PR4, HNRNPUL1, RASA1, DRD2, SCLT1, GLRA2, CCL15, NUP62, CAPRIN2, FOXP3, SLC7A9, YAP1, DRD3, BMP4, TNFSF12
Column: pone.0200003.s006.txt--Unnamed_170

Genes (901): IGL, SWAP70, ZNF346, A2M, RYR2, KCNK18, SDHAF2, OR8A1, DLG5, USP6NL, RLBP1, HOXC13, LAMP1, JAK2, ATP11C, TNFRSF4, USP45, GNG3, MYOD1, NR3C1, MASP1, NKX2-6, DDX25, PSMC3, PPP3CA, WWTR1, FGFR2, RAB31, SREBF1, NCOA2, RNASE9, MYH8, LIPC, SKA2, PSMA1, PLAAT3, PGAP3, APOBEC3D, GSTO2, ESR2, PLK5, LRIG1, TPCN2, MICALL1, RGS19, SLC39A4, DDIT3, FANCL, SNX33, PLA2G5, CD44, NDFIP2, LEF1, TKT, UBA5, DRD1, HYAL2, VTA1, IFNA6, CNIH1, ALDOC, UCN3, PTGER2, ANAPC5, HLA-DPA1, PPP1R26, TUBA8, ZWILCH, ZAP70, DAGLA, FGF2, NR4A2, IBTK, ATP6V0C, PTPRM, IRX3, RHOB, APOH, CALY, CWH43, PROC, ITGAV, HSD17B1, AGRN, STOX1, SNAP29, NRK, MGLL, ZFPM1, NBN, PIGA, NUP54, USP30, GLRB, CCNC, RNF14, DUOXA1, BAG5, ZNF277, PSMD13, TOM1L1, PLOD3, ANAPC1, SLC25A36, MST1R, FRMD7, TTF2, PON1, KIF26A, CDK13, RGS8, SLC8A3, RELN, PC, SACK1D, SORD, HTR1A, OR5AN1, UBE2S, CHI3L1, PSD2, TNFSF10, SLC10A5, KCNE2, IL4, PCSK9, MOS, SLC5A5, FHOD3, DEFB106A, MYO3A, VPS39, CCN2, SEMA5A, TNIP2, PSMD6, WWC3, KATNB1, PSMG2, HSD17B14, DEDD, FCGRT, NODAL, PLEKHG2, DPY19L4, PLXNB1, H3C11, TNR, AQP7, VANGL1, FXYD2, ADAMTS5, SCN1B, UBA52, WRAP53, GPR65, CXCR1, ELMOD1, SNPH, PDE6C, C2CD4C, ATM, PRKCZ, PRNP, TPX2, CAMK1D, PYGL, C2CD4B, ITGB1, MAPK14, FIGN, SPTSSA, SESN2, RPL24, NECAB3, AKAP6, CD109, ATP6V0B, RNF20, MADD, SBDS, ARID2, SERPING1, LY75, ZPBP2, COASY, HOXB5, ERMN, FLOT1, STK16, TNFSF4, MED1, IL27RA, TFPT, ABCA13, SLC17A9, HIPK3, NUP155, CCL1, UBC, CD200, NDUFS7, RUNX3, SSTR3, S100A12, CACNG8, HYKK, OR2H1, SYK, H2BC3, AP1AR, PDLIM7, MYO9A, TACR1, RPS6KB1, IL10, VPS4B, SPATA13, CDYL, CRTC2, KCNS3, PTGER4, PADI2, CEBPE, EPPIN, DNAH5, BUB1B, ST6GALNAC4, FLT3LG, ITGA2, MACROH2A1, CHRNB4, PRMT1, ETFA, ACP7, CHRNA10, FRS2, GRHL3, SHC1, IFNA8, KRT18, MRPL58, MME, TSC2, KLHDC2, SLC1A3, CST3, NDUFA8, EFNB1, TMEM120B, RPS3, PCDH9, COBL, EIF3G, CAMK2N1, OR56B4, USO1, ATP2B1, NTN1, TBC1D19, UGT1A7, DAB2IP, STAT6, RBM26, ITGB1BP1, NRAS, HTRA2, ERBB4, NR2C1, SCIN, EPS15, FOXO3, TGFB3, STRA6, COL13A1, CALB2, PSMD9, LDB1, RPL23, RRBP1, FOXE1, LMNTD1, PSMB5, SHROOM1, BMPR1B, PF4V1, FCHO1, L1CAM, NRCAM, DENND4C, PTGER3, ANGPT1, IKBKB, DOCK9, RNF19B, SELENOK, MAPK15, PTHLH, DCPH1, SEMA4D, SNCA, HECTD2, SSR1, KLF6, DEFA1B, EDEM2, TOLLIP, MSH4, TXNL4A, PRPF8, NUP43, ARPC1A, DPP4, ADCY9, GLDC, SLC39A13, CIART, EIF4E, LFNG, VASH1, AP2A1, CTNS, FCGR1A, RGS14, CHRNA9, POTEF, DRD3, MAPKAPK3, EPHA10, AARSD1, ABHD3, PLA2G4C, RPS16, ARHGEF12, ANXA1, TBX6, PDX1, CD80, CTHRC1, TYROBP, NUP133, EEF1E1, SLC22A11, ATP6V1B2, CASP8, PGF, NEUROD2, RNF133, CELSR2, ARMCX3, DOCK4, IL31RA, MAT2B, NTSR1, GNB4, CPS1, RPL41, TYMS, SRP54, NFIC, IL18R1, SFRP1, CASP1, TBXT, AP1B1, KCND2, TCF21, SERPINE1, OAZ2, GCLC, RABAC1, FADD, NDUFB9, PAFAH1B1, DUSP29, UBB, ABCA12, HAUS4, HSPA1B, PIK3C2G, TLR4, YBX1, NUP35, LMAN1, AMBP, C3, GATA3, OR51D1, CENPE, TUBGCP5, PLA2G4A, UROS, RPS11, MEF2C, BMP2, HMGB2, DPEP1, FKBP1B, CACNA1A, CELA1, MMP14, ERCC8, ALDOB, DEPTOR, RAB32, GRIA4, ELP3, MX2, GFM2, H2AX, ATP1B2, RACGAP1, SPRTN, PFAS, TERF2, SLC9A1, SPOCK1, ATP5PB, MPRIP, EPB41L5, LUM, TIPIN, TRRAP, DPM2, SMAGP, GSK3A, LIMK1, IQCE, SLC49A4, RNF31, KIF13B, RAPGEF2, MALT1, PJA2, TBX2, CRYM, ATP2B4, KIF21A, FOXD4L5, VPS33B, MRPS25, MYO6, HGF, EZR, PDCD6, TMOD1, WDR77, SIRT3, SPTA1, BLZF1, ANK3, PRKCA, PCGF2, LINGO2, LDHD, EPRS1, GNA13, BIRC5, MYC, HSPA5, TGFBR1, NEK8, SETX, KCNK17, SMC1A, CCL13, RC3H2, DDR2, KYNU, CHRM4, RIPK3, CD79A, CHST12, DIS3L2, PLAC8, GEMIN2, FMO1, SLPI, HDGFL3, PSMB4, CNN2, TGM3, ACSL3, RPL21, SLC34A1, VCP, CX3CL1, SST, ARMS2, ATP11A, SLC25A3, TM2D1, GDNF, CCL5, ARHGDIB, SLC20A1, SEMA3G, CTNNB1, ZNF287, OSBPL3, ADRA2B, ATP1A2, RAP2C, SMAD4, DYNLT3, TAF5, ACTN3, FGF18, GPER1, PRKAR1A, ISL2, PADI6, RPS20, FUNDC1, THOC2, FRAT2, PKP2, KL, UBR2, CCDC85B, ZFP90, MDM2, MAPK9, ACR, AR, EGR2, DGKH, TNFSF15, PKD2, KCNMB4, ITSN1, KCNMB3, NOL3, PPP2R5A, PRKCE, YAP1, SCARA3, SCP2, MKKS, GLRA2, CELF1, IFNA7, BAX, BATF3, RAB26, SLX4, SAXO6, FYN, FUCA1, ZNF626, ZFYVE16, MDN1, SRD5A2, IL33R, OR14K1, CLSTN1, CCL8, FXYD5, MBD3L1, LILRB1, ZNF268, P2RY12, CCDC80, EREG, HCFC2, CDKN1A, CALM3, NUF2, STK4, SGCB, SARM1, DISC1, MYH13, AQP5, GLI3, TMSB4Y, EN1, CLP1, SUCLG2, NCOA1, PRKCG, WNT11, IDE, BAZ1B, MAPK12, CD302, NT5C3B, HAUS5, POLR3G, CTBP2, ETNPPL, ABCC2, CENPT, MMP17, SYT16, IFT122, CREB1, TRPC3, ADAM28, VEGFB, NOL11, ISY1, TPGS1, RBBP8, AKAP8L, IFNA17, SKIL, NT5C1A, SLC4A10, NSD3, GRIK5, KLHL21, CLN3, RPS6KA2, ENOX1, SHH, EIF4G2, VIP, AMFR, ITGA1, NRBP1, USP3, SPINK5, IFT172, CD36, AFG3L2, ACER3, MAP3K12, WNT9B, ARG2, B9D2, EPGN, TPM1, MAS1, NTRK1, KLF12, TRMT10A, TEX22, CXCL11, NDUFA1, RPL7A, ATP6V1B1, ARRDC3, ZFYVE1, MRPS23, NUP93, SOAT1, PFKFB2, RPS9, RGS10, CCNH, MGAT3, CD40, SUN1, KIF4A, RNF8, HADH, GPRASP3, PTK2B, IRX1, FGFBP1, SYT15, NTS, P2RX2, ARHGEF15, RARA, KLHL38, TCP1, SEC16B, EIF2AK2, STX1A, PAK3, PPP1R8, TMEM161A, RYR1, P2RX1, RAG2, PSMD10, NOD2, ARIH2, DSCAML1, GJA1, TMC6, WASF1, TTC8, SLC2A4, FBXO5, PPP3CC, NR1D1, MUC7, KLHL33, CDK9, SLC26A2, SOX6, SLC17A1, KCNIP1, CHRD, MYH6, GLRX2, ACTN4, MICU3, PIP5K1C, IL2, CACNG3, POM121, H4C1, REST, CASP3, KAT8, PROKR1, BCL2, CTNNA3, ATRX, ACTA1, RTP4, UHRF1, MEN1, BECN1, NDC80, ABCC9, AQP3, GMIP, CRYAB, SLC12A1, PTPN12, VIL1, IRS2, PARP4, CDC42, SOD1, SDCCAG8, BCL3, MRPL49, PAX7, POLR2A, ELOVL7, UNC5C, DUSP1, APOM, EPHA6, IMPA1, LIMCH1, LCP2, SF3A1, S100A1, KCNB2, CALCA, IL20RB, PDHX, CSF1R, YBX3, PNLIP, LMBR1, KCNC2, STX4, PPARGC1A, P2RX5, TBX3, OR4Q3, RAC2, AQP4, C4BPB, UGT1A3, CD28, WNT1, IGFN1, GKN2, HOXB3, TAC3, BIN3, PIP5K1A, RAB3A, EXTL1, TFAP2D, ARHGEF10, GCK, BTG1, CHN1, RP1L1, OR6N1, TK1, EDNRB, SNX3, GUCY2C, CENPM, STX7, ZDHHC2, MYRF, PLSCR4, FADS1, KRT36, AKAP5, TGFBR2, ASPA, DRD5, KIF5A, RASL10B, PABPC1L, ERN1, NOS1, NLRP3, PAK2, EP300, STXBP2, ARRB1, PRKCQ, GNB1L, SPACA1, AVPR1A, UXS1, XPO1, NSUN4, CUL4A, COL8A2, RARB, RAD54L, SPAG4, FGF3, VCAN, CDKN1B, SRP19, MDFI, KCNE1, AMER3, TP73, ENY2, ABI1, IL12RB1, KIF11, HMGA2, ELFN2, NDUFS5, MAGEL2, PF4, GRK6, VEGFC, THPO, IRF3, RXRA, LEP, CAVIN3, LY9, KCNA7, FGB, LRWD1, TBC1D31, LPAR1, TLR9, KLB, NGF, TGFB2, CLK3, INHBA, PTGIR, EPAS1, DCN, TINF2, NAA60, SRC, MCU, TLR2, MBOAT7, CHMP2B, EHHADH, NF1, EIF2AK3, KANK1, TNK2, CHAT, MSH6, GATA6, ANPEP, SUFU, UBQLN1, NPC2, VEGFA, ATP7A, PRIMPOL, CACNA1G, NPPA, PPARA, PPP2R3A, RASSF1, HAVCR2, NDUFAF2, IGLL5, MAVS, H4C3, PPM1B, RAP1A, BMP5, COPS4, TIA1, P4HA1, CD8A, APBB1, ABLIM3, CDKL5, RPS29, SMAD7, LSM1
Column: pone.0200003.s006.txt--Unnamed_171

Genes (895): PDE3B, PTCHD1, PTGFR, NHERF1, NUP42, NFYC, XRCC4, RAC3, BCL3, PRELP, SOX15, GLRB, BMP7, SH3GLB1, CTTNBP2, MAP3K7, SLC12A3, DKKL1, DCXR, NTRK3, H2AC7, SRRM1, HDAC3, AHCYL1, TAS2R43, CCNB2, ID3, BLK, FLT3, SUV39H1, B3GNT2, ZFP57, BCL2, SNX16, INPP5F, AGXT, CXCL8, SNCA, NMNAT2, RAB11A, KIF20B, ZNF274, JAKMIP1, PNPLA3, VDAC3, CAPZA1, ADCY4, NR1D1, POU4F1, LCK, GNAS, NCR3, PRKAR1B, CHRNB2, TAF9, GRK1, TPM1, POSTN, STAM2, PTF1A, GK5, PTPN22, AKAP13, WFS1, TSKS, NSMF, DAG1, ZC3H3, CLDN5, ARID3A, WDR35, PI4K2B, CHGA, IQGAP3, PKDREJ, TRIM21, B3GNT4, ITGA1, PKD2, CD6, P2RY1, RPL26, RAB3C, RXRA, SUV39H2, FUT4, TBK1, OR10G2, FZD2, MRPL41, PDC, PELI2, NTHL1, GRINA, CSNK2B, ACAN, GLI3, CXCR3, BUB1B, NR2C2, POLR2K, AKT1, GREM1, RBBP6, SORBS2, TMED3, RAPGEF2, FLI1, MPHOSPH10, PROZ, KLK2, ARHGAP4, PIK3R1, SLC27A1, HES1, ATP13A1, DKK1, KLHL42, RELA, GAD2, IL34, FLT1, SSTR4, NUP205, HPRT1, PDCD2, OR51L1, ATP5ME, MAPK8, KIF3A, DIABLO, ST8SIA4, CTNNB1, GSK3B, HRAS, IFNA8, HOXC11, SFR1, DNAH1, RPLP1, COL4A1, SLC38A11, HYAL2, ACADS, TCAF1, SGK1, RNF180, SSTR2, SLC24A2, SFN, LNX1, FARP2, UBE2D1, NDUFB4, ELL, GAS2L2, PDE4D, RPS4X, BCHE, CDC6, DUSP21, DLL3, PDK3, CCL3, PIN1, IFNA14, THNSL2, SDCBP, NOS1AP, PRKRA, SRP54, STX4, CXCL2, NUDT2, CYP1A1, KDM6B, CHEK2, LPAR2, PRKCE, HMGN3, PTPN3, TIMP1, RAP2A, HOXA5, GUCY2D, IST1, NOX5, TIMP2, SRPK1, RBM3, ZNF649, ARL2, TAPBP, COG3, ECHS1, ARHGEF4, UBL4B, PTGES, YES1, HAT1, PTPRA, IL22RA1, RPL27A, KIRREL3, HLA-B, CLDN11, AK4, THOC6, JAM3, RFX4, TIMMDC1, KCNJ5, ABCA2, ACOX3, RAB11FIP1, MYOC, CFLAR, TNIK, TCAP, OCLN, OLFM4, S100B, SMURF1, PRKX, GZMB, SLC2A8, CFTR, RPS12, TRPC4AP, FAF1, NPBWR1, RIPK2, PPP3CA, TNK1, DRD4, CYBA, NEFL, NAMPT, PTK2B, HBB, SCARB1, CXCL12, ARPC2, B4GALT1, LDB1, AGPAT4, STXBP3, TCF15, ELK1, CRH, CDK1, RAB27A, HCK, SLC8A3, NLRP3, DNMT3A, OR11G2, DMRT1, RAB8A, WNK1, SPSB1, PSMC3, E2F1, LUC7L, APEX1, ABCD2, TACR3, TSPAN32, NKX2-3, TMSB15A, TMEM192, C3AR1, DHFR, CD24, ROBO1, PTPRZ1, CSRNP2, CLEC4G, ACTB, TNNI3K, CYP11B1, NR4A2, GATA6, CBLN4, OR2W3, OXT, GCNT2, P2RX7, CYP17A1, NUP133, HSD17B6, EFEMP1, TULP3, GRIA3, ATP2A1, BDH1, UCP2, ROMO1, LSM10, HAND2, RAB7B, SPTBN4, PROX2, ZNF148, OPRD1, EMP2, MOCS1, PSMA4, DUSP4, APBB1, OVOL2, IFI27, ATP1A2, RAB3B, TUFT1, ANG, HCAR2, ZC3H12A, HCN2, PPARGC1A, BST2, ENPP1, SCOC, CCSAP, H3C8, ZNF219, FLOT1, NUDT1, METTL16, NCKIPSD, FFAR4, LMLN, DLX2, HTT, PRKDC, NLRP1, ISLR2, IRAK2, GOLGA2, MTNR1B, TOMM22, IARS1, KATNA1, ABL1, AXIN2, STRADA, EXOC3, PRDM16, DNAAF11, GPR183, PSMD12, KATNB1, DCN, NCDN, SPEF2, BUD23, CD1D, KCNQ5, UROD, ZNF655, ATP6V0D1, CACNA1B, OR52A1, NCK1, DNAJC3, TRIM67, ECPAS, ARL2BP, SSX2IP, KCNJ8, GPBAR1, TOR1A, LEPROT, TBXA2R, KLRG1, DCLK1, RIPK1, EDN1, ATP6V1H, CDC7, NR1H4, ATP7B, FUCA2, NPPC, SYT6, STAT6, APOA1, HK1, YWHAH, MSN, TAGAP, AKAP8, OR51G2, HTR1B, SEMA3C, SAMHD1, EXOSC6, PSMD3, CRCT1, PLAG1, ITGB1BP1, LGI1, FGFRL1, UBR5, CLN5, MTHFD1, PPP3CB, TYMS, SCRIB, APOH, KIF11, OPRPN, CDK5, ATG16L1, NKX3-1, CCL20, WNT10A, SMPD4, DRAM2, STEAP1B, PRKAB2, DHCR7, DNMT3B, STAT5A, PKIG, SLC4A7, FBXW11, IFNA7, ALPL, PDE8B, PLPP1, SMG1, ALOX15, NT5E, PROX1, WNT4, SREBF1, TMEM190, NKX2-1, GANAB, MAP3K12, HOMER1, RYR3, CDKN1A, FBF1, PAX2, PPP1CA, DOK2, AP1S1, MACROD2, AGER, RASGRP1, NOL3, AGTR2, HDLBP, H3C7, USP53, UBE2D2, HLA-DPB1, KNTC1, RABEP1, CETN2, FAAP100, LEP, CACNA1I, DDX47, TNP1, PDGFRA, XIAP, RGS2, GATAD2B, TLR10, FGA, SOX17, FGF4, DDX3Y, SUCLG1, RNF19B, LIPC, HAUS2, ARID5B, SLC9B1, AKR1C1, DNM1, PINK1, LAMC3, GSK3A, LPL, KRTAP20-4, MRTO4, AMFR, OR4Q3, LIN7C, ARMS2, EIF1AD, NEK2, GP5, GM2A, CSK, CXCL10, PPEF2, DDX3X, CHUK, MYH9, SPON2, IL9, IL1A, ZFAND2B, TIMM8B, DKK3, TAB3, EPPIN, MZB1, CDKN2A, ARRB2, STXBP1, TEX10, EPHA7, HYAL1, UCHL1, SEMA3A, LIN28B, PEX7, LIG1, RAC1, CCBE1, CDO1, XRN1, SYPL1, BMP5, CTSB, RAPGEF5, USP47, WNT3, UBE2U, PDX1, CD209, PSAP, KCNA5, MDC1, OBSL1, MYOZ2, NUP35, KMT2A, KIFC1, NSF, THRB, UBQLN4, RPS27A, CAPG, MERTK, U2AF1L4, TSLIG1, MYH7, HNRNPK, FGF21, CDKL5, PSEN1, JAK3, PGAM2, CLEC17A, TRIM56, SUFU, GPR158, ACVR1, KAT2B, GRIP2, RAN, EMX1, BECN1, CREB1, ACTR2, CKMT2, CRY1, PCBP2, ACTR3B, CBARP, MAPK14, GALNT9, RAB40B, DUT, TNR, TLR5, IL18, CDC25C, CLTC, PSMD8, CRHR2, RASIP1, DNAJB11, UGT2B7, ERO1A, NF1, NOTO, OLA1, AATF, MCRS1, XAF1, CHODL, TP63, RPS3A, MTF1, FGF18, KCNE1, CHTF18, ERCC6, MYBBP1A, BCAS3, CAMSAP3, UBE3A, MLST8, H2AB2, RBM27, FURIN, MYH11, NEDD4, PLXNA4, ANAPC2, SLC9A1, CLIC4, H1-5, HCN3, WDR45B, RAB7A, YWHAE, HDAC2, SGK3, DLG4, PRKAG2, LMOD2, MCFD2, NRXN2, FXYD5, BBC3, PLA2G5, ZMIZ1, IWS1, H4C14, BRD4, TP53I3, SFRP2, GYS2, CACNA1A, GYS1, PLIN5, PSD4, TULP1, EIF3H, PLK5, STK4, SOCS3, SOS2, KLF15, NAA50, SIAH2, S1PR3, ADAM9, SERINC5, MYC, DGAT1, UTS2, VILL, PLA1A, KLHL24, HSD17B3, MEF2D, KLHL21, TBC1D7, PML, TJP2, SPAG8, FLT3LG, DNAI1, SORL1, TRIM32, C2CD4D, WNT3A, MYL11, HOXB9, KCNK10, P2RX3, PARP2, MIS12, NDUFB9, LIPG, DLL1, RARS2, GAS6, NRG1, CDAN1, H3-3B, DTNBP1, SIRT4, PDLIM7, FOXC1, PLA2R1, ST6GALNAC6, KCNN1, JUN, ADAMTS8, OR7G3, SLC7A4, FZD1, TRAF6, TACSTD2, NCALD, SFRP1, ATP5IF1, SLC31A1, VPS50, INTS3, SMAD3, LRFN1, GABRB3, THEMIS2, PGK1, JDP2, JMJD1C, PFKM, INS, NKX6-1, ANPEP, TFAP2C, MSRB1, GALR2, LEF1, KIF15, STING1, PENK, RAB34, SERPINA12, CD300LF, SELE, CORO1A, STARD10, TIAM1, A2M, NME2, CHRM2, TLR7, FOXA1, ATP6V0C, SMPD2, EDNRA, GPX3, ANGPT1, IFT80, FOXJ1, EPO, SLC8A1, ZNF451, C1R, VPS4B, RGS3, RBPJ, ADSS2, TK1, KLF13, IPO7, UGT1A1, DUS3L, SNX17, KCNH1, KCNS2, NAT10, ADNP, SLC52A1, LRPPRC, IRAK4, CEP55, CDK5RAP3, GPR50, DIS3L, ACOD1, XKR8, ERN1, CAV1, CDK5R1, PXYLP1, TLR2, ZFAND5, BMPR1B, MAP3K8, BCAP31, DMAP1, SLC26A6, GTF2F1, JAK2, PAGR1, SPTB, PIK3R3, SAXO1, IRS2, STRIP2, CREB3, RASGRP3, MRPL3, MECP2, SNX18, TRPV2, SLC12A2, SPRR3, PFN3, KAT6B, PLA2G4A, INTS1, PIK3CG, CERS5, IL4R, WWOX, RPS18, DPM3, ACTC1, SGCD, IL12RB1, FAR1, RHAG, SLC44A2, TLR3, HOMER3, ING2, CAPZA3, NEDD1, PPM1M, IFRD1, WNT11, CCL4L2, TMEM203, INSIG2, KMT2E, SMTN, VIM, RAP1A, NOS3, FOXP3, PRM2, SCN2A, PSMD10, PPM1B, GPR25, FKBP1B, IFNB1, ARL1, TMEM98, ST6GALNAC3, PCNT, MAS1, CCNH, GCGR, TNFRSF11A, PSMB6, ABCC8, SCN4B, LRRK2, PRMT5, TOMM40L, ADAP1, C3, FGF6, HTATIP2, HLA-A, INO80, AJUBA, CAVIN3, FUT7, SOX9, CFL2, ACACB, RPL28, ARPC5, CHMP2B, SMYD3, BAP1, CD40LG, SLC4A11, MID1, VEGFC, SIPA1L1, TRPM6, GPC4, CD276, AKAP6, RPS6KB1, NOS2, CCR2, ZNF304, SLC25A1, MT1E, AKR1C3, CALM1, RNF10, SLCO4C1, FBXO38, GRHL2, AKR1C2
Column: pone.0200003.s006.txt--Unnamed_172

Genes (870): DUSP7, IGF1, GABARAPL2, FLOT1, SOX17, MBD3, SLCO1B3, ARHGAP6, MAP9, STX2, PRDX5, HIRA, SCRN1, CRYGB, EIF2S1, RPP40, ALDH1L2, DHCR24, UBA1, BCL10, TET2, PPM1B, TANC1, PC, IFT172, NR2C1, CDCA8, CCL19, SAV1, ESPN, DLST, SPTBN1, GMPR2, KDM6A, P2RX4, MYH7B, APOBEC3D, SPHK1, NDUFA11, RIMS1, MUL1, CPNE5, EIF4B, IGF2R, TRIB3, SOD1, SPC24, ZNF488, MAD2L1, NSF, LAMTOR2, ALDH3B1, STK36, NEU1, ADCY6, APOLD1, MACF1, IGF2, GAS2L3, GIP, NFIB, LRSAM1, TRPV4, MAP3K14, BCCIP, TOMM40L, PTBP1, RXRG, CA2, DDX20, GREM1, TWIST1, NFATC4, MAD1L1, NEIL2, TSLIG3B, GNG2, EPB42, PIBF1, IL13RA2, SPTAN1, MARVELD1, VPS9D1, TYRO3, ATP2B3, ATG2A, LTBR, ERP29, WASF2, BDKRB1, YARS2, UBA52, PSMB7, IGFBP4, ARHGAP4, CSK, KLHL41, APOC3, PLEKHF1, HTT, TRPC6, CUL7, TOPORS, ATP7A, RPL38, IL9R, HOOK3, MAPRE1, ADAM9, PRMT7, TNFRSF19, TIMM23, NOG, CD151, HTR3B, PSMD2, GFI1, GNAI2, ADD2, RARB, FGF18, CCT4, METRNL, IL23R, ROBO3, SIX5, SCN4A, MCOLN1, PICALM, CCL3, EIF3I, TFCP2L1, TDRD12, TERF1, B4GALT6, REST, OR2T3, EID3, MARCKS, FGD5, TIPARP, VPS45, TRAF6, ADIPOR1, LAMB1, MAP3K7, CSNK1A1L, ACTG1, GPLD1, EDN1, RBP4, DBT, NEK2, TRIM11, KDR, WDR47, PIN1, CDC45, HIF1A, NAA50, RGS19, NDRG1, RBBP5, TBX5, H1-0, LAMP1, MMP15, WDR43, C4B, SLC22A17, FOXH1, GRIN3B, RIPK1, F2RL1, NDUFB10, NXT1, TLR6, ABL1, TREML1, H2BW1, LRRK2, PDCD6IP, KRT12, SRP68, HLA-DQA1, MPV17L2, SMUG1, MIB1, NOXRED1, PNPLA6, FFAR1, SLC26A3, REEP2, CIDEA, RUNX3, CCL28, TRMT2B, NLRP6, ATG10, SLC34A3, ANKRD28, POU4F1, LRRC4B, SLC17A7, CDK6, OR5AS1, DLG3, ABCB9, CRHR1, SPTBN5, COPS5, GDF2, CDK5R1, ZNF490, WIPI2, FPR3, RAB8A, OLR1, RNF34, MINK1, VDR, MUCL1, OR2G2, TUBG1, PDPK1, HHEX, CIB1, LRFN1, RPS3A, CD19, CAMK4, KCTD8, CD14, POLR1F, MBOAT1, F2RL3, PTK6, IFNG, C5, ATP8A2, TMEM88, KIF4B, BRK1, RAD54B, REV3L, FAXDC2, FKBP6, COP1, MYH9, LRRC24, PSMB10, LHX5, ANGPT1, TRPM8, GNRH1, CCRL2, BTG4, USPL1, EREG, IFNA8, PDGFA, VCL, HSD17B4, AICDA, SIRT2, MORC3, IL7, TMEM201, MRTO4, HMX3, BST2, LCN6, TMOD3, ZFHX3, OPRK1, RAB11A, TSC22D4, SYT5, MAPKAPK3, ABCG2, FBXW11, TWF2, PLPP2, DAB2, BRPF3, ADAT2, PIK3R4, PLEK, TGFB1, MPPE1, COL16A1, PPM1A, DR1, BMP8A, HLA-DPA1, ATP6V0A2, EIF5, IRAK4, VSNL1, SULF2, INSRR, TBC1D19, CNOT1, CHI3L1, MALT1, BUB3, PSME3, PDCD1, EXTL2, CTPS1, IGF1R, HRAS, PSD2, CASP8, MAP3K4, IL6ST, PPP2R5B, FMR1, SNX17, CAV1, NF1, PHF2, ATP2B1, NDUFC2, CACNG4, PAK3, SNAI2, F5, CACNG8, PIR, DEK, H1-5, PHF12, TFAP4, RXRB, HPRT1, INSIG2, PAIP2, ARCN1, MED10, TUBA4A, ATP8B1, VPS4A, ITGA2, EGFL6, SOX14, EXOSC2, EPHB2, LRRC8A, GALK1, HEY2, PPARD, SCN2B, RPS6KA5, PDE8A, UQCRHL, MET, SLC75A1, ATP7B, GALNT13, CRHR2, SLC27A5, FOXP3, FRAS1, RAMP1, CXCL3, SUMO3, LATS2, BIRC2, SORL1, MAS1, SLC8B1, GSN, SNAPIN, ZFHX2, IFNA10, PNMA1, PPIG, VPS11, RFWD3, CSF2RA, PSMC1, CD27, POGZ, HSPA1B, INSIG1, BMP6, GLG1, IRX3, DRC7, SYNJ2BP, LPIN1, SHMT2, CATSPER2, SLC7A6, CX3CL1, COQ7, IDI2, DNAJC5, HLA-DRB4, GPC3, SERPINH1, CLU, OR4N4, SOX4, PSEN1, TBX3, KRT5, NEDD4L, MRGPRF, H4C9, SRD5A1, NRP1, BRSK1, TRIAP1, CASP14, C15orf62, CDX2, CPLX3, IZUMO1, DNMT1, PTCH1, CEP164, RPS4X, SIRT1, POLR2L, CDC20, PPIF, STARD9, COG2, PRELID3A, ELOVL7, DUSP1, SRC, RBMY1A1, SPRN, AKAP9, UNC5C, DYNC2H1, PPP3CA, PIP4K2B, EIF2AK2, ATP13A2, GABARAPL1, NPY2R, MRE11, SKP1, SLC25A27, PSMF1, GABRR1, PELI1, MLH1, OCRL, DEFB131A, KDM1A, PIK3CD, NADK2, HSPA8, NUP58, GNPTAB, CITED2, TRPM1, ZNF184, VPS35, ING4, SOX9, CLTCL1, EHHADH, NKD1, DOC2B, SIAH2, H3C12, COL28A1, SYNE2, BASP1, CTNND2, RTEL1, SLC23A1, IL12RB1, PPARGC1A, SLC37A4, HNRNPK, MTNR1A, GNA12, LPCAT3, CLOCK, DENND2C, STN1, ADAM8, COX6B2, SPEF2, SEMG1, CCR2, SNX32, OVOL2, STC2, ACBD3, DDX39A, FABP5, KITLG, SLC30A1, KCNE1, CENPK, SOX11, BMP4, HYAL2, MRPS9, PTPN6, RNF40, BEX3, TRH, PRKD2, FOXO1, CRADD, TMEM109, RANGRF, NSA2, EXTL1, PARD3, AQP1, MAPK9, AVPR1A, SMAD5, LACRT, TLR3, CDC42, SEL1L, DEFA1B, SLC26A5, ATP5MC1, ME3, CDK5, PSMB3, GRIP1, HRH2, ATP6V0A1, CADM1, EIF2D, RPL27, INHBE, PDZD11, MRPS21, ING2, ASIC1, PRPF40A, SETX, CHMP4A, NLGN2, MAP1B, ACOX1, ACACB, MGST2, WASHC2C, HTR1D, HMGCS2, RAP1A, AQP6, CD38, BCL2, SPAG1, TRPM5, PHB1, CHSY1, CCL2, PTGER4, SLC12A4, IL1RAPL1, ATXN2, EIF4G1, PARP3, MSN, PLB1, UBE2S, P3H1, GLI3, H3C7, TRIM37, MAP3K8, MMEL1, MMAB, ABCA2, CAPZB, KCNK10, WWP2, PTPN12, SSTR5, PCDHA3, NF2, FGA, SVOP, MEF2B, ABHD2, GJA1, ALYREF, TBX4, CXCL12, PHLPP2, CXCL1, PCLAF, NKD2, RRP9, PML, SFSWAP, SLC25A37, RPL14, TRIM56, DKK1, CD247, RYR1, CYSLTR2, CDKL5, NAGS, DEFB112, DLAT, ERI3, PLD1, HEXA, SPDL1, AXIN1, TGFBR3, RBM17, HOXA3, SLC6A2, NLRC4, MEIS2, PDGFRB, ZMIZ1, KRT13, INPPL1, ISLR2, SLC6A13, TNFRSF14, PPP3CB, MTMR2, CEP72, IL18R1, SCG2, ESRRA, BAHCC1, GSX1, SCARB2, MGMT, PPP1R15A, ID2, TMEM114, RAB1A, SEMA3G, SERPINA6, GGTLC3, CITED1, RPL31, DMTN, DUSP3, MCM3, VPS28, TRIP12, STXBP1, PYDC1, IGLL5, BLOC1S5, PFDN2, LMAN2, VAV1, ITPR1, RPS26, CUL4A, PSMD5, SEMA5A, PRELP, MKKS, ATXN7L3, UBE2D1, TBXA2R, CRH, ANGEL1, APOE, ZP4, TIMP1, P2RY1, CDC25B, AGRP, APBA2, MASTL, AKR1C4, C1QTNF2, PPARG, ASCL1, TP53BP2, HOXA9, FGFR3, NSRP1, PDX1, RPGRIP1L, HTR1B, FGF10, HCLS1, SLC17A3, EHD3, MICALL2, PAX4, HOXC8, MAGOH, EFEMP1, H4C8, MYMK, PSMC4, ADAM2, PTPRN, BHLHA15, CCNB2, DVL2, BECN1, NUP43, HAS2, EPS15, DNM3, CRHBP, BARD1, CDC25A, TCF4, CEP70, OTUD7B, SNX25, SOS1, DNMT3B, DGKE, SLIT2, KCNA6, CACNG7, LHFPL5, WNT4, SELENOI, IFNA6, DLG4, ADRA1A, NTRK2, LGALS13, CTH, SAC3D1, TSC1, CLC, DHDH, PLAU, POU4F2, PTPRM, SLC9A1, NEURL1, THBS1, POLL, ACHE, PTGER3, NDUFA7, SYT16, AGXT2, EP300, TLN1, AKT1, PPT1, SHH, RB1CC1, UBL5, BRINP3, RPH3AL, MAP3K6, ANXA6, DISC1, HINT3, THG1L, TAP1, CAT, IFNB1, DNAJA1, HSD17B1, ANKRD54, NRK, EPHA4, PRLR, STIMATE, CCR4, FBXO6, TMSB4Y, CPE, PIK3R6, MGLL, SERINC3, XRCC5, KRT72, PIP4K2A, CDKN1B, SLC6A8, TRIM28, CYP4V2, MAG, MCFD2, FUCA1, AEN, RAB11FIP4, VRK1, FASLG, PAXIP1, ACTC1, RHOT2, GUCY2D, NDRG4, CD8A, ABLIM3, PTPN11, AHNAK, GABRA6, ZNF268, PAFAH1B1, PAN2, WNT9A, TOMM5, FGF7, ADRB2, HTR5A, IL23A, GRB2, ASF1A, GMIP, SMARCC1, AKT3, TNFRSF11A, INHBB, H2BC1, TEK, ARL2, VAMP3, NFE2L3, MLXIPL, AGFG1, BCL2L10, OR2M5, RXFP2, MYO5B, CABP1, CTCF, ITK, PRKCE, NRCAM, ZHX3, HDAC4, IL15, GOLGA4, NOXO1, PPM1E, CNTROB, SH3BGRL3, RACK1, KCNH1, SLC10A6, TTN, WBP2, DCN, MOGAT1, DLX1, ATP5F1C, MAPK3, OMA1, GSC, ACTG2, CMA1, CA4, RAC2, VIPR1, AGTR1, OR2T34, GLI2, SUMO4
Column: pone.0200003.s006.txt--Unnamed_173

Paper: PMC6049916 (part 59 of 145)
